Paper: PMC5651844 (part 3 of 4)
Source: Rummagene, which extracts columns of genes from supplementary tables. Genes are given as human symbols even where the study used another organism, and not in the table's order.

Column: 41467_2017_1173_MOESM5_ESM.xlsx-sheet_1-Unnamed_22
Caption: To determine how YEATS**2**  Supplementary Data 2
Genes (1387): PGAP6 PARD3 NLRC5 TMEM178B UBE4B NINJ1 DCAF6 SYN1 MMP2 PPP1R37 FAM168A GRAMD2A ZNFX1 WDFY3 LTBP2 DNAJB9 NBEAL1 CTSA VPS35L RPRD2 WDR48 COL11A1 SCPEP1 SLC35E2B PLEKHB2 RRAGC BSDC1 PIP4P2 UAP1L1 ABL2 H2BC15 ZDHHC4 MEGF8 SCFD1 PPP1R13B HTATIP2 MCTP1 PPCS LACC1 STRADB ATG2A TVP23B MARF1 BSN CLIP1 TJP1 ALDH3B1 SMARCA1 CD63 TAF11 ZNF267 MUC15 FBXW5 GCNT2 ETFRF1 PRKACB ZNF76 TUBG2 KCNN1 CD164 SEMA6A TNRC6B RNF217 PPP3CB RABGAP1 SNAP25 TMEM219 H2BC12 H2BC5 PPM1L MOV10 BMPR1B CTC1 CRYBG3 MCC HELZ2 PRKG2 MIER2 TSPAN3 ATP7A BCL2L13 DEAF1 TNFSF4 FAM234B FBXL15 NAALAD2 BEST3 SH3RF2 AGO1 CTHRC1 SLC25A13 B2M RIDA TAPBP ERGIC3 DOK6 MTSS2 CCDC80 TMEM50A ARRDC4 VXN CLIP3 IFI35 MAPKAPK2 ACO1 STK38L GCHFR CREB3L2 OSBP DLG1 VSIR CYS1 WBP2 SEMA4C WDR81 IL10RB LGALSL RNF115 C12orf76 FOXN3 OCRL LPCAT3 CPA4 NIBAN1 SP100 SLC35F6 PITPNM2 PLEKHO2 HLA-E PRUNE2 GABARAPL1 TAOK3 MAPKBP1 EYA4 RALGAPA1 SDF2 SLC35D1 ARSB HDX SPTBN4 CERK GAREM1 SMARCA2 KIAA0319L SYNJ2BP RASSF4 ACTR1B SPG11 SLC46A3 SLC44A2 BEND6 COG6 FNTA SLC35D2 ATG14 AGPAT3 ZNF335 LAPTM4A ACOX1 MAP1LC3B SSBP3 RORA TATDN3 ATG4A CERT1 ANKFY1 PRRT3 VCPIP1 ZNF622 APOE MLLT11 SNX16 FAM161B STAT1 ARMCX3 DNAJC4 FBLL1 AKAP13 HEY1 GNPTAB TMEM35B FAM53C BAZ2B SLC30A4 TGFBR2 TSPAN15 SYBU SLC48A1 WIPF2 RABL6 QPCT ATP8B1 RHPN2 BHLHE40 SNAP91 GSK3B RFFL FHIP2B MBD6 CDKN1B EPB41 SMDT1 ADCY9 CERCAM CSRNP2 FBXL13 MTRF1L GPRC5A LIG4 LGALS3 CDC42SE1 ZNF687 TLE4 PRMT9 FIS1 GALNT7 MBNL2 GLB1 ATP6V0E1 MYL9 H2AC8 AKAP3 UBE2W BMAL1 GRAMD2B SLC18B1 SPRYD3 CREBL2 SLC39A7 ENTREP2 RORB UBE2D1 TMED5 GPR137B KCND1 FYCO1 SYT1 ABCF3 CYTH3 ABHD4 VWA7 JMY LIPA VPS54 HLA-DMA ARID4A NSMF IFIH1 GASK1B WBP1 PPP1R9A RSPH3 SARNP SYNJ1 MOSPD1 ST3GAL2 ABTB2 CHFR ICAM1 GFPT1 SORL1 TFE3 NFASC SPEG DENND10 PAG1 PCLO BIN1 UBA5 CHST11 RAPGEF2 CPLX1 FOXP2 LRRK2 PNPLA6 DAAM1 OSTM1 SOBP TTC7A WIPI1 XIAP COL6A2 EGFL7 CITED2 KCNH7 BLVRB SYTL2 DOCK6 PSAP ZC3H12A BTG1 PRUNE1 MFSD1 KLC2 ABHD3 TRIP4 STAT2 ZSWIM4 TTC17 SPART BACH1 SSH2 RAB40B PANK3 AGFG2 DGCR2 IL27RA DTNA TBCEL MEGF9 RHOQ TOLLIP CPEB3 PBLD NOMO2 CHIC1 OPHN1 SETDB1 PPL KBTBD8 ADAMTS20 ZNF362 KANSL3 ANKRD52 ATP10D UROS FAM177A1 GNS FBLN2 EFNA1 IRF1 HHAT IFI6 CUL7 MBD5 ABCA1 DENND6B SH3BP5L ERMAP CDKN2B ZBTB47 GNPTG EXOC6B DZIP1 TRAPPC14 RECK LAMP1 LRP6 TMEM59 LYST ENTPD4 SEL1L3 SEMA3A NAGK SRC CNNM2 UBE3B CLU TRPM7 CMTM3 ACOT8 TBC1D9 ACOT13 SMPDL3A CACNA2D1 H4C8 PNPO CASP3 WASF3 GMIP EPDR1 P3H2 HIVEP3 SLC35B2 PLS3 RGL1 NABP1 SQSTM1 STX3 GABRA3 ING4 CTSO GLG1 ZNF451 ADAM17 H1-2 CLTB CHMP3 GOLGB1 ADGRG1 LMBR1L AZI2 NFKBIE EVC B3GNT9 C22orf23 GOLIM4 H2BC21 TAPT1 SH3D19 YIPF2 TCTA LMAN2 TMEM127 OTUD1 ERG28 ZSWIM8 GPR108 ZNF512 KIF1B ULK3 RNF123 DOLK B4GALNT1 ATP6AP1 LGALS3BP DAGLB DDR1 CNIH3 YIPF4 RDH10 HEXB CPE RAB15 ENTPD7 RRBP1 ZNF286A MYOF ADHFE1 CERS4 OSBP2 ACTR8 SERINC1 CPEB2 HMGCL CCDC90B KCTD7 PAPLN TNRC6A USP11 COQ10B PLBD2 LAMA2 SAMD4B LARGE2 USP28 IFIT3 PREPL IGF2BP3 SRP14 DCAF11 ARCN1 TRIM38 PLEKHB1 SGK3 ACOX3 RNASEL NLRX1 MED29 FUCA2 ADAM10 IGDCC3 MYH14 IRF7 ASAH1 SMIM14 ANK3 TMEM144 MAGI1 VPS41 RAB30 BTBD9 EFCAB14 FAM3C HOXA1 PGPEP1 ACVR1B FBH1 XYLT2 SBF2 LTBP1 CCDC28B SH3GLB1 CDH2 CYB561D1 KDM6B ARHGEF12 ACP2 COL18A1 CST3 DCBLD1 HERPUD1 SORT1 MYORG SGTB VPS9D1 ARPC3 ATXN1 ATF7 ZNF10 PIGT ABHD14A GAK RAB3GAP2 PLK2 TSC2 SETD7 KHNYN ERP44 MFGE8 GREB1L BEX1 PLCB1 MR1 SNX8 ADPRHL1 TTC3 MXD4 PCSK1N MAGED1 GBP3 PACS1 NDUFB11 NPFFR2 UBTD2 SIPA1 CYSTM1 CREB3 SYNE1 OSMR EIF5A2 RHBDD2 DCAF7 RALGDS ASPH TMEM50B SGSH CDC23 HUWE1 CPQ EXOC3 ARHGAP12 DUSP3 CCDC50 MMP24 BLOC1S2 CASP4 VPS39 DOCK1 GPR107 RUSC1 MAN2B2 FLCN ZBTB7B ZBTB10 GDA BRAF OS9 PKIB DENND2B SDSL FAM171A2 EPM2A MECP2 ZMYM5 ZNF644 NID1 TBC1D8B YPEL5 FN1 CD82 ADAMTSL4 CNOT12 PLBD1 AKR1A1 PI4KA SPCS3 BCORL1 KLHL24 H6PD ITM2C MAVS PLAG1 TMEM150A ACAD10 ARHGAP28 ABCC10 DYRK1A GBF1 SERPINI1 MSRB3 DUSP22 POLR3B LPGAT1 PARD3B DDX60L XKR8 ZER1 RINL XKR7 BCL2L11 ZZEF1 CRISPLD1 ATOSA ROBO2 SPOCD1 SCG2 TIMP1 ARVCF PLXNB2 HSD17B4 ZMYM2 ALDH9A1 HBP1 FICD CD47 UBC TMEM117 HMGXB3 ATP13A2 LGMN HGSNAT EPHX2 ADCY6 ACACB DHRS12 TPGS2 TPRG1L ZNF629 TRIM32 MOSPD2 ITGA1 NUDT14 NEO1 RAB3GAP1 LRCH2 ST3GAL3 TBC1D10A GAB2 PHACTR2 TNIK ST3GAL4 TPGS1 BTBD8 TUSC2 ZFYVE26 ARHGEF6 SUDS3 WHR1 NALF1 IGDCC4 LARP6 ANK2 SEMA4D HIBADH TGFBR3 MLYCD NPEPPS ZBTB4 PLPP1 RWDD2B FAM114A1 PCOLCE2 DTX3 TUFT1 NIPAL3 MAP7 PHLDB3 GFPT2 ITM2B ARRDC2 GBA1 PITPNM1 MANSC1 PLEKHM1 FTL RICTOR ASPHD1 ZSWIM3 KIAA0513 FUCA1 IGF2R GUK1 TOB2 CASP9 TMBIM1 RABL3 HEXA ZBTB7A MAN1B1 ZNF33B CORO1B RC3H2 UNC5C DCLK2 PSME1 CELSR3 WASL TMEM192 TTBK2 CREG1 ATXN7L3B KLHL29 NEB BROX ADAM22 PPP1R15A TBC1D32 PHF10 ELL2 EVI5L IFIT1 TCEAL9 SPATA2L SLC16A6 PAIP2B SLC40A1 PIK3IP1 GCC2 CACFD1 LAMC1 VGLL4 SYNPO ELMO2 TMED10 RFXANK PON2 ZFX PBXIP1 ALAD SLC49A4 LONRF3 FAM13B C1orf53 COX7C HOMER3 AMBRA1 EDEM2 STX12 AHCYL2 IPPK ABCD2 TNS3 LIMA1 DENND3 MED19 AMN1 MRTFA SPAG1 CRY2 TECPR2 TTLL7 BORCS7 IL13RA1 UBE2H GXYLT2 GFM2 ZCCHC14 HSPG2 SELENOM VPS13B TM7SF2 H2BC11 MAPKAPK5 EHD2 CLTC ITPR2 NDRG4 RNF145 ELAPOR2 YPEL2 PTK2 RASEF SLC26A1 MAPK10 SPX GALNT11 HDAC5 ZNF107 RAB5B TMEM53 CHPF PDIA5 IFT46 BLOC1S6 DENND5B SUPT6H C2CD2 NOTCH3 ALPK1 NAP1L2 DENND4C CREBRF QTMAN CSTB VPS13D USO1 MAPRE2 JAK3 PXDC1 DCXR EEIG1 ARL14 KDM5B MDK ZDHHC9 SLC38A6 EIF2AK3 SHISA5 ASCC1 LRP1 TOM1L2 ARL6IP5 H2AC6 F11R CASP8 PRKAR1A BTD TNIP1 KIAA1217 ONECUT2 RDH11 WDR19 TOR2A PTX3 PRR14L ZNF91 CNTNAP1 TNK2 SEC24D CEP126 RMDN3 PEBP1 RALB LDB1 TMEM179B IDS CGN PHLDB1 ZNF469 CLDN12 TP53INP1 BTN2A2 RANBP10 PLA2G15 NCOA2 MOAP1 NCSTN TET2 NSF MCCC1 PRAF2 FGD4 PLEC LAMP2 PIR PPIP5K1 TPP1 EPHX1 ZKSCAN1 TENT5A ANKRD40 ISG15 KPNA5 BRMS1L AQP11 NAPG NUDT17 SEMA4B UACA ANTXR1 FBXL12 KIF13A GGPS1 VIPAS39 KDM4B ATRN JAKMIP2 MTMR9 NFKB2 SCAMP2 RRAGD ICA1 PTPN21 PPP2R5A AK3 SAMTOR TBC1D2 SLC17A5 RCOR3 COL5A2 VAT1 CD46 MRPL54 ECM1 CLCN7 COL6A1 WDR11 CALU CAMLG SGPL1 MAN2B1 QSOX1 MPDZ GPR155 EXT1 DNAJB4 SIL1 CCDC32 PDE5A ATXN7L2 CTSD DPH3 SMPD1 MEF2C CIRBP CNNM1 STRN3 SRGAP3 CNPY4 LYN LIMK1 ATP6V1G1 CLIP2 TMC7 SESN1 DKK3 DCUN1D3 ARHGEF3 DENND1B ARHGAP35 TUBB2A SLC35G1 GNAL PAPSS2 GDE1 NPC2 LAMB1 CALCOCO1 CHD5 DEF8 AP5S1 MAGED2 TSGA10 NR6A1 SLIT3 SUSD1 ZNF219 PLXNA3 TMEM94 TMBIM6 LAMA3 DSTYK TLN2 PTPN1 GAA ITPKC LNPEP JAK1 MIMS2 CTBS RNF103 CYB5R1 AUH GOLGA4 CCDC186 ACYP2 INPP5B SAT2 PTPRB PPP1R12B CDYL TBC1D13 BHLHE41 IDUA KCTD18 NCOA1 FKBP9 DEPDC5 RTCA BIRC6 TTYH2 LSS HMCN1 LRFN3 STK38 UNKL HLA-C ATP6V1B2 TOR1AIP2 LMBRD1 RBBP9 GNPDA1 ITGB1 ATP6AP2 PLEKHF1 DCTN4 GFRA1 CLEC16A STON1 NOMO1 FUNDC2 PTPRR MYL4 WASHC2C WNT2B CPT2 RAB12 ITGAM SNAP23 GALC COXFA4L3 VLDLR RELL2 GNAI2 PCYOX1 FSTL1 GCAT ZNF385A LRIG1 REEP3 ADIPOR1 TOM1 MTHFR DOCK10 APLP2 SVBP PNRC2 ABCC2 MAP3K11 ADAMTS16 ARHGAP27 PARP16 NFE2L1 IRGQ AVPI1 QPRT CYB5D2 KCTD21 IST1 CLCN3 NXPE3 RAB6B CPVL CCND2 ST3GAL5 TRIO LPP EZH1 MAP2 TMEFF2 SLC39A1 CYBRD1 SMARCD1 MIA3 SLC44A3 UBR1 ABCD4 MICA GPX3 CDS1 NAGLU PDIA3 PGGT1B MORF4L1 BCL3 MAPRE3 PEAK1 ERC1 LURAP1L RNF149 WDR44 CTF1 DNAJC16 TM2D1 FMN1 FBN1 HES4 KIAA0232 ZNF608 NUCB1 ADCK1 ABCC1 MCOLN3 WASF1 NPC1 PRDM2 GLRX ABHD2 NELL2 CYBA GRINA UFC1 REV3L KLF3 CRTC1 ZNF346 PIGB FZD2 SLC5A12 TSTD3P RARG ACSL4 BIK MGRN1 MAP3K7CL DNAJC27 PLD3 TTC39A ORMDL3 TP53INP2 SLC41A3 ARSD ACTRT3 ZC3H12B COPE ZFP36 SERPINB1 ATOSB TET3 HDAC11 TIMM10B NHLRC3 SLC44A5 RHOBTB3 BCAT2 BDH2 SEMA7A MMP15 ZFYVE1 DYRK1B POGZ AFF1 CIRSR REEP5 LLGL2 TCN2 SDHAF2 SECISBP2 MARK4 CDC37L1 SEMA3E RERG DNAH8 SAMD10 ENPEP UST GDF11 CRYL1 HCFC2 VPS11 DPP7 CROT IRS1 BLTP1 SLC2A3 ACVR1 PHTF2 SPAG7 ZDHHC15 SEMA3D ZHX2 PI4KB SPTLC2 LTBP4 CDH24 KIF17 STARD3NL TM9SF2 PCDHA11 SFXN3 CHKA STOM SCAMP5 CHGB GPR176 ATXN1L DHX32 BICDL1 MATN2 TTLL1 CC2D2A TMEM131L RELB TNC NMRK1 GPR153 WDR31 GRN STXBP5 WDR26 XPNPEP1 BEX2 QDPR PTK2B APC2 IFI27L2 PTPN23 GNG7 AP3B2 ZP3 SLC17A7 BRWD3 MANBA RAB9A BAHD1 BTRC PHF1 RCE1 RUFY2 MKNK2 SLC39A13 TULP3 MXD1 ME1 LOXL2 NEU1 CCND3 TBC1D17 PROS1 ATP6V0A1 TMEM132A CDC14B PSTK HOXB9 FBXL2 FRRS1 CLN5 GLMP LRP1B MRC2 PEDS1 FBXO10 TLCD3A DNAH1 FGFR1 CNIH2 APH1B LRIF1 MINK1 SNX1 ZCCHC24 PARP14 DENND4A ANKIB1 NUMA1 STC1 DST MPPE1 CNOT6 H3C10 MME ZNRF1 LRSAM1 SLFN5 ROR1 CREB3L1 CEMIP2 PHTF1 FBXO32 AGRN GINM1 PTPRH IFIT2 ELOVL7 MGAT4B PLEKHH1 TPBG FBXO31 COL4A5 PRMT2 SERPINH1 TGFB2 PTPRM DUSP16 PLA2G4C LYPLAL1 THAP8 SEZ6L2 USP32 SLC15A4 FZD6 MFAP2 FTH1 RTL5 SLC10A7 SEC22B YOD1 MINDY2 MRAS MAGT1 GPC1 VEZT FCHO2 TNFRSF10B TSPAN31 CC2D1B ABHD12 CCNYL1 PPARA NUDT16L1 FXR2 MMP17 PNRC1 KANSL1L MORC3 ABCC6 MTOR C1orf226 BCL7B HLA-B KDM5A FRK SUMF2 MROH1 CBFA2T2 SERPINE2 BMP1 SLC38A7 C8orf33 SIDT2 C6orf136 CEBPD SAMD12 NECTIN2 PCMTD1 TNFRSF10C LRRC41 DPP8 RAB2B RHOB DNAJC28 NR1H4 RCAN1 ZDHHC16 SEC62 MYO1E SLC16A2 LRRC42 TBC1D20 CUEDC1 ITGA5 ZNF106 DNASE2 TIMP2 DENND6A CORO2A GSTZ1 TMEM150C LATS2 B3GAT3 TMEM43 CDKN2A NPTXR SDC3 TEC SPTY2D1 HSD17B14 MLXIP MATCAP2 DPEP3 CAP2 TGFBI NOMO3 RREB1 DTX3L PPIC JUNB LSM14B PCDHB11 EPHA5 RIGI ANKRD13C TMEM63B PSKH1 SLC30A7 KIRREL2 GADD45A GCLC SCN8A CARMIL1 ZFHX2 CLIP4 OPTN TSTD2 SAT1 CHN2

Column: 41467_2017_1173_MOESM7_ESM.xlsx-ZZZ3_ChIP-seq_peaks-Unnamed_6
Caption: High-throughput sequencing of ZZZ3 ChIP experiments performed in duplicate identified 9**4**  Supplementary Data 4
Genes (575): TMEM91 POU3F2 ZNF141 GBA1 C16orf46 PPID EMC8 ZNF250 AGK GOLM2 KIF22 TMEM245 LRRC8A APEX1 DTX2 ZNF367 FEM1B MRPL58 MRPL3 VPS45 DPP9 GOLGA3 LTV1 C18orf21 TGFB1 AZIN1 ISY1 MSL2 H2AZ1 ZNF398 EDC4 XRCC3 RPL41 SETD6 ATPAF1 RBL1 PCNA TECPR2 TCEA1 EIF2D GRPEL2 ALG3 CCDC77 NDUFAF1 SELENOH FANK1 CPSF1 AAR2 DUS1L BLOC1S6 MIGA2 FBXL15 DDX55 H2AC6 AQR NR1H2 EEF1G ADGRA2 RBM42 WDR31 EXOSC2 SF3B3 MRPL48 CEACAM19 TUBGCP3 ZNF570 EEF1A1 SNRNP27 SAR1B GEMIN7 MPHOSPH10 TRPM8 NFIA ZNF623 DCHS2 TBC1D13 PHF21A RNPS1 E2F1 PPHLN1 TRAPPC9 CSTPP1 ERGIC2 RPL7L1 KCNMA1 RPL32 KAT2A CLSPN CHAF1B SLC33A1 LAS1L RPS3 UTP3 PDCD2 EEF2 NDUFB3 ATG5 EXOSC4 GLO1 MFSD12 MTRR ARLN MAN2C1 SLC39A3 C10orf88 NUP54 MED18 HDIP1 AEBP2 OTUD7B VPS51 TOR3A WDR25 PPM1H RPL31 PSMF1 RPS2 STX16 ARL6IP4 PIGQ ZNF790 EIF3F RPL5 HMGN4 TOR1AIP1 ACOT9 RPL15 TSEN15 MACF1 C8orf33 BRWD3 ZNF668 EZH2 NSD2 IPPK FGFBP3 SREK1IP1 TUFM TMA16 MYBL2 SMIM11 FBXO22 FBXO46 RPL8 DRG2 PHRF1 QPCTL ZNF462 IMPA1 TNPO3 KHDRBS1 RPL37 GIPR MRPL16 TOP3A PANK2 MUC3A MRPS22 HNRNPL SMIM20 TXNDC9 DBX2 TSLIG3B CLOCK NUDT19 TMEM129 AHSA1 CDH22 NOSIP RPL36 ZMPSTE24 FGFR1OP2 TSSC4 PDGFB BLOC1S3 RNF4 CDKN2A TIMM50 PLA2G7 NUMBL RACK1 GRB2 EIF4G3 C12orf76 INO80B TDRD12 MPLKIP PCYT1A DDX1 GOSR2 RFX3 ANKRD40 MRPS31 SCAND1 TVP23B RPL13 GPI TTC4 RPS7 PPP2R2A ADGRL2 RPS16 EXOSC3 EIF4A2 UBIAD1 COQ3 TUT1 MLLT3 IFT56 MEIG1 TRIM56 RPS10 SDHAF3 UBE2V2 THEM4 TARS2 PLEKHM3 LSR SNX16 LMAN2 CTDSP2 PDRG1 TOMM5 NTM CACNA1A SF3B6 FRA10AC1 RPS8 ZNF850 TMEM68 TDP1 STK3 NFIC NDUFS7 EMC4 ZNF580 FAIM BCAT2 WRNIP1 WDR36 BAZ2A MAP2K5 POLR3B GALNT13 RBBP9 EXD3 BBS1 NKAP HUS1 MEIS2 MCAT TMEM41A GFUS ZNF837 NMNAT1 TRDMT1 MDGA1 TMEM222 SEC13 GXYLT1 MNAT1 CCDC57 BRF1 MECOM RSPH3 KDM4A BMS1 CCT8 NUDCD3 ZNF793 EXD2 CAPN2 SRP19 SEMA3A MTG1 CSNK1D RPL37A MAD1L1 MTIF2 CHAF1A PDXK CCNE1 CAPNS1 WDR24 MTHFD2L COMMD2 SOX5 YEATS2 ADGRL1 CDCA4 TUBB2A EIF4H RNF220 EID2B RFC4 RPS15A POLD3 RTTN DLGAP4 KNSTRN MTRF1 ZNF579 CRCP WDR77 PDCD10 POC1B-GALNT4 ZNF574 DCP1A ZNF461 MRPL40 RAP2C EML2 TMEM128 METTL15 CSNK1E UBE2I YJU2 ANTKMT NFKBID PCTP RELB SLC35H1 NUP210 ZNF846 RAB11FIP3 TXN2 FANCA C19orf47 ZNF718 VGLL4 TMEM69 ALG10 KIF27 FBXO5 RPLP0 RPL17 NR2F1 PGAM5 SLC35A3 EIF3K PRIM2 CCAR2 DNAJC2 DRAP1 RPS15 C17orf75 HDAC8 KCTD8 MTERF4 POC5 ABRAXAS1 SF3A3 RPS14 PTPN21 TTLL9 RAP1GAP2 SLC27A5 STK10 TMEM145 ZFR IGF2BP2 HMG20B B4GALT7 YLPM1 NXN TBC1D19 EID2 EIF3D PUF60 ZFP30 CNBP DYNC1H1 CDK5RAP1 RPL38 CCT7 MCM3 ZNF165 NELFB PHF20 RPS19 MCM6 RESF1 VPS25 RUVBL1 RNF6 TEFM ZNF180 LSG1 TSEN54 CCDC97 BCKDHA RPL12 UNG USP39 MCM7 RPL26 CYREN MCM2 SHARPIN RPL24 BAZ1B RPL27 DSTYK APOE SRRT FEN1 ZNF581 DGCR8 MRPL39 RBM28 ALKBH3 INTS14 ANAPC5 MAN1A2 WDR62 LRFN1 PTP4A1 ZER1 SMYD2 DHX33 APP SERTAD1 AGO3 SAMD4B MRPL1 MTMR9 VPS13B MAD2L2 H2AC11 ZNF519 RPL18 RPL11 KRR1 NSFL1C AURKAIP1 ERI1 HOXB3 TMEM60 DPAGT1 MTCL3 ZNF410 RPS3A TOP3B RRP15 TMEM242 SPAG8 ZC3HC1 HIRA BRF2 ECHDC1 HIGD2A ITPKC DPH7 ADPRHL1 SLC39A13 SLU7 TTC23L BAG5 OPA1 RPL6 MCRIP1 TACO1 PUM1 NDUFA11 SOX4 ZSCAN9 AP3D1 MINPP1 CCNC TNPO1 ZNF622 METTL27 KLHL20 CCT4 EXO1 MBTPS2 PUS10 CHN2 PIGL AKIRIN2 ICMT GTF3C3 VPS39 ZNF526 RPL29 TRMU CCNE2 CFAP298 MPDU1 VASP ZFP62 NBPF8 STARD3 EIF4G1 ERH ZNF770 YBEY ZXDC RGS9BP POLR1E HNRNPA1L2 PGK1 NOL12 MRPL51 DMAP1 CPPED1 PXK INSR DDX11 USPL1 PYURF E2F3 ZNF384 EEFSEC SEC11A STOML2 PNN ARPC1A TP53INP2 TEDC1 ANKLE2 NKIRAS2 JRK FBXL14 SMG8 STX6 RPL10A INTS5 RPL3 TM9SF3 ALG10B FZD1 FBXW8 SAP30L ZSCAN22 RPS4X GBP3 ZNF391 RFC2 POLR1B MKRN3 DCAF10 DPY19L4 ZNF396 MED23 RPS6 RPL7 COPS7B ATXN7L2 ACSF3 ZHX1 RSBN1 GTF3C5 USP1 E2F5 SNRPB U2AF2 MKRN2 NDUFB7 HSF2 UQCC6 SLC17A5 TCP1 MYBL1 MRPL44 NAA20 PRDM6 VCPIP1 PEMT RPL35 FBL MKLN1 AFG2B EDRF1 TECPR1

Column: 41467_2017_1173_MOESM7_ESM.xlsx-ZZZ3_ChIP-seq_peaks-Unnamed_7
Caption: High-throughput sequencing of ZZZ3 ChIP experiments performed in duplicate identified 9**4**  Supplementary Data 4
Genes (468): INTS5 EXOSC2 CALU HOXC8 ZNF396 CLASRP HUS1 RRP15 MTG1 AP5Z1 KHDRBS1 AKIRIN2 CPSF1 NDUFS7 PUM1 MKRN2 PCYT1A CAPNS1 ATG5 EXOSC3 RSPH3 DPH7 CTDSP2 MRPS31 ADPRHL1 POLR1B CLSPN ATXN7L2 ZNF367 SMYD2 EIF4G3 MCM2 RPS3A RPL26 MRPL16 RPL7L1 MRPS22 GIPR SMIM11 ARLN REXO4 POU3F2 ZNF846 DYNC1H1 TACO1 TBC1D13 RPS4X CYREN GMEB2 STK3 ZNF461 RPS19 C18orf21 ZNF250 DGCR8 MECOM TRDMT1 DCP1A RFC1 DRG2 GBA1 DDX55 CCT4 EDC4 DHX33 DNAJC25-GNG10 CCDC97 AP3D1 MDGA1 VPS45 MYBL1 ZSCAN22 NUP210 MNAT1 MEIG1 PPID STOML2 MBTPS2 MUC12 ATPAF1 MCM3 NDUFAF1 HOXC4 UNG TOMM5 TMEM41A CSTF2T RFC2 POC5 OTUD7B USP1 ZNF579 DCAF10 ZNF837 WDR31 EXO1 TSLIG3B UBIAD1 DHX58 CLOCK SLC44A1 UBE2I C16orf46 RNF4 TRIM56 RPL31 GOSR2 FAM168A E2F1 ISY1 TMA16 AP3S2 WDR24 ERI1 TSEN15 TNPO1 MEGF8 EIF3D BRF2 FEM1B ZNF141 MSL2 AGK NDUFB7 CCNE2 SOX4 MFSD12 TUT1 SEC22B H2AZ2 AEBP2 MTHFD2L FZD1 CACNG8 UBE2V2 ZNF410 CRTC1 MLLT3 RPS14 ERGIC2 STX16 SNX16 MTRF1 MTIF2 RPS16 GLO1 RPS7 RBBP5 CCNE1 TUBGCP3 PTP4A1 TVP23B SLC39A13 MPDU1 TMEM128 BBS1 RPL29 TOP3B TM9SF3 NDUFC2-KCTD14 CCAR2 CFAP298 SELENOH E2F3 MTHFD1 MLEC FBXO22 SETD6 ALKBH3 SEC13 ZER1 IPO4 TOR1AIP1 KNSTRN SCAND1 SCGB1C1 SRRT ZNF718 PCTP CSNK1D NUDT19 SF3A3 BCL9 CDCA4 SLC17A5 TBC1D19 RPL37A PANK2 CCDC146 DUS1L TUBB2A CHCHD2 CCDC57 TXN2 WDR74 KCTD8 ALG10B EIF3F CXXC4 NUP54 VPS25 ZNF302 HSF2 RBBP9 DPY19L4 BCAT2 PNN VPS39 ZNF180 STARD3 SOX5 HDAC8 CCT8 ADGRL1 YJU2 EIF4G1 BANP HDIP1 ALG10 USPL1 SRP19 EEFSEC RPS6 ACSF3 DBX2 MYBL2 KRR1 TDRD12 ZFP62 ZMPSTE24 PLPP6 ANTKMT PGK1 DSTYK FBXW8 PEMT MAP2K5 ZNF622 CDK5RAP1 ZC3HC1 APOE NXN PDGFB RPL32 NR1H2 MTR LAS1L PLEKHM3 MRPL58 KIF27 GOLM2 METTL27 CRCP GPI SLITRK3 SLC35H1 PPP2R2A RPL38 NOL12 TRMU EIF4H PXK GRPEL2 VPS51 ZFP30 MAN1A2 SMG8 GFUS NAA20 TMEM245 AURKAIP1 MRPL3 ECHDC1 SAMD4B ZFHX3 SLC35A3 KLHL20 POLD3 MRPL39 RNF6 PRDM6 ANKLE2 IPPK SEC11A NSFL1C EMC4 MKRN3 VASP GALNT13 BMS1 CHN2 RPS10 MCOLN2 ZFR CHAF1B TP53INP2 EVX2 C8orf33 SDHAF3 SPNS1 PDCD2 CSTPP1 UTP3 NKAP ANKRD40 RTTN FRA10AC1 RPL5 UQCC6 FOXS1 GTF3C3 ZNF770 FBL HMG20B TRAPPC9 SLC39A3 OPA1 TTC23L GBP3 PDRG1 RPL36 HNRNPL FANCA NPAS3 POLR3B RAD54L2 ZHX1 MEIS2 LSG1 RPL24 PSMF1 POLR1E MCAT CPPED1 ARPC1A SMIM20 CSNK1E IFT56 IMPA1 FANK1 ZNF391 ZNF623 CCDC200 VGLL4 MTMR9 TEFM PGAM5 HOXA9 EEF1G STX6 AGO3 SNRPB RPS15 NSD2 TOR3A AAR2 EIF2B5 FGFBP3 FBXL14 MRPL48 GTF3C5 LSR KIF22 COQ3 MAN2C1 DPAGT1 EID2B TEDC1 BAZ1B ZNF462 NUDCD3 RUVBL1 ZMYM3 SAR1B BRWD3 GOLGA3 BLOC1S6 TARS2 ADGRL2 EZH2 ABRAXAS1 AQR IFTAP MAD1L1 SERTAD1 FAIM RBM28 PUF60 EXD2 VPS13B DMAP1 SEMA3A ZNF827 WDR36 PRIM2 MRPL1 RPL27 ZXDC GXYLT1 RBL1 MTERF4 PHF21A ZNF790 NFIA ZNF165 RFX7 ZSCAN9 COPS7B DDX1 DPP9 B4GALT7 RESF1 HMGN4 EID2 FBXO5 MED23 MAD2L2 BAZ2A TMEM91 RPL35 SNRNP27 MRPL44 ARF3 E2F5 TECPR1 TTC4 SLC33A1 LMAN2 INO80B MED18 RPL6 RFX3 ACOT9 RPL11 COX16 ZBTB45 HNRNPA1L2 EEF1A1 PYURF ZNF384 RPS15A SLBP AFG2B PHKA2 C17orf75 YLPM1 CCNC THEM4 MCM6 WRNIP1 PLA2G7 TSSC4 CNBP TNRC18 POP7 ARL6IP4 MTOR ADGRA2 RFC4 ANAPC5 ANXA2 CDH22 COMMD2 EIF2D SHOX2 C10orf88 LTV1 TMEM242

Column: 41467_2017_1173_MOESM10_ESM.xlsx-ZZZ3_occupied_genes-Supplementary_Data_7_ZZZ3_occupied_genes_and_overlaps
Caption: 10 upregulated genes enriched in two pathways (Supplementary Fig. 5e, f and Supplementary Data **7**)  Supplementary Data 7
Genes (749): RHNO1 RPL18 PRKG1 EID2B BORCS8 HMGXB3 MBTPS2 MTRR NDUFAF1 NXN ZHX1 FANCA ACOT13 ACOT9 BLOC1S3 MRPL44 MRPL51 THEM4 RPL6 TECPR2 DLGAP4 TXNDC9 GTF3C3 PIH1D2 PXK ABRAXAS1 ATXN7L2 MED23 MRPS34 MRPL30 RPS6 SLC39A13 ARPIN-AP3S2 E2F3 RELB C17orf75 PPID TDP2 STK3 EME2 ZNF398 PRKDC ZC3HC1 WDR83OS CDCA4 MLLT3 RPL31 PCED1A VPS16 MAN2C1 KNSTRN FBXL15 SAMD4B WRNIP1 NFIA MRPL13 MCM2 POC1B-GALNT4 PLA2G7 CLSPN PSMF1 EIF4A2 CSNK1D TXN2 KIAA0586 CDKN2A RPS8 MRPL39 FBXO46 NME1-NME2 MACF1 RPS20 PDGFB MCM4 TSPAN10 NMNAT1 COPS7B HDAC8 RPL35A NKAP ZNF391 FBL SRP19 ERI1 DTWD1 ALG3 RFC1 NOL12 RPS19 MRPS18C METTL27 RPL37 TVP23B CXXC4 EEF2 GBA1 ZNF461 E2F5 SF3B3 IFT56 NUP107 CCNE1 RPL13 SSBP1 BCAT2 ZNF141 MTCL3 MYBL1 CCDC57 NIF3L1 C6orf89 TEFM MIGA2 TMEM242 WRAP53 ISY1 ATG5 RPL41 CGGBP1 GIPR WDR25 VPS39 MRPL16 SLC33A1 ACAD11 RPL9 BANF1 EDRF1 RPL7A CACNA1A PPIL1 ZNF490 YLPM1 TSLIG3B PEMT NDUFC2-KCTD14 ZNF384 COQ3 GFM2 C3orf38 EID2 ZDHHC6 CTDSP2 KLHL20 IPPK NDUFB7 RPL32 MEIS2 FANK1 WDR36 TUBGCP3 GXYLT1 PUF60 RPL27 BBS1 ZXDC PSMG3 SUPT7L UBE2I ZSCAN9 TM9SF1 DRC9 CDC123 BAG5 KCTD10 MCM3 EIF3K RBM42 EIF2D COPS2 CCAR2 UBA5 RPS15A ATP5PD MED22 VPS45 EEF1A1 SPATA6L BRWD3 SLC20A2 SLC27A5 PUM1 USP1 MTBP TRDMT1 KBTBD4 LSR ADAT2 HMGN4 ERCC6L2 S100PBP AP3S2 CLOCK RFC4 EXOSC2 NDUFS7 MTHFD2L EIF4H CCDC77 MITD1 DBX2 CDH22 ZNF718 DPY19L4 NUDT19 MKRN3 EEF1G C3orf18 SMIM19 MNAT1 IGF2BP2 ZNF526 EXOSC3 MCAT ZNF646 TMEM222 MPHOSPH10 LRFN1 RPL8 TTC4 FEM1B MED18 INTS12 CDK5RAP1 RPL11 TM9SF3 CAPN2 GSTCD MPDU1 RUVBL1 PHRF1 NR1H3 NOSIP ITGB3BP TARS2 RPL38 ACSF3 CYREN ZNF462 PDCD2 UBIAD1 PYURF VTI1A CAPNS1 SMIM11 SREK1IP1 NSD2 PDXK FGFBP3 ZNF165 HELQ SMIM20 MECOM MRPS22 ZNF276 GLO1 IGHMBP2 GEMIN7 SYNJ2BP-COX16 IFTAP EXO1 COQ4 BAZ2A C18orf21 ZNF367 ZFP30 ZNF579 C10orf88 AFG2B RFXANK RSPH3 PHF21A MRPL40 EEFSEC BCKDHA JRK RNF220 DGCR8 LRRC49 TIMM9 TMEM68 TMEM145 PTPN21 COA6 FEN1 ZNF250 MCM6 SAP30L ZNF837 CEBPA CCT7 PHF20 ZNF668 STOML2 ACP2 RNF4 ZSCAN22 H2AZ1 ZNF180 PDRG1 H2AC6 EFCAB7 EML2 ZNF580 ZMPSTE24 HNRNPA1L2 GALNT13 TOP3B ALG10 EIF3F STK10 PPIL3 LRRC8A PCYT1A ZNF408 SEMA3A PIGQ TGFB1 OPA1 GTF3C5 AGO3 DPP9 RPL35 ZBTB11 ADAMTS13 PCLAF HOXA9 RPL37A PEX3 ZNF205 ANAPC5 TACO1 TIMM50 TEDC1 NDUFS3 MRPL21 RAP2C MINPP1 INTS14 BRF2 LSG1 WDR24 SCAND1 RPL12 KDM5A TCP1 PAXBP1 TTLL9 RPS2 WDR62 TRIP4 DNAJC24 FBXO5 FOXM1 NTM NIPBL RNPS1 AQR SMG8 COMMD2 ZNF570 RBBP9 TNPO3 COX16 ZFP62 RPLP0 TUT1 SNRPB PPP2R2A RBL1 NME1 VPS25 WDR83 ZNF396 NUF2 ITPKC MAD2L2 RPL36 YEATS2 UTP3 KAT2A SLC39A3 FBXO22 ZNF793 CSNK1E C19orf47 TOR3A PCTP DDX1 NR2F1 SNAP47 ECE2 PGAM5 NAA20 BMS1 UBE2V2 EIF4G1 HSF2 EXOSC4 LAS1L GOSR2 CEACAM19 SNX16 MAP2K5 MAN1A2 RFX3 ZMYM3 GBP3 TYW5 MTIF2 ADGRL1 SNRNP27 RACK1 PRIM2 PLEKHM3 SF3A3 IPO4 VPS9D1 TNPO1 PTP4A1 KRR1 TSSC4 NOL8 MAD1L1 TUBB2A MRPL1 KCTD2 DCDC1 RAP1GAP2 SOX5 GOLGA3 DCHS2 RPS15 RPS7 EZH2 TRAPPC9 TMA16 AEBP2 WDR77 AURKAIP1 KDM4A INTS5 TOMM5 ECHDC1 NFKBID AHSA1 NBPF20 RPL17 QPCTL NOXA1 HMGA2 STX16 YJU2 AAR2 MEIG1 TSEN15 RPL15 H2AC11 U2AF2 VGLL4 ZNF846 MRPS31 TRMU NUMBL ARL6IP4 ZNF519 KCTD8 EMC4 STARD3 PNN FBXW8 SAR1B VPS13B CUL4A SRRT FLI1 RPS3 EIF4E2 TRPM8 REXO4 POU3F2 RAG2 ARPC1A NDUFB3 POLR3B UBAC2 SDHAF3 CCDC97 FZD1 FAIM USP39 RNF6 NKAPD1 METTL15 GFUS ZNF770 NFIC RBM28 DDX55 POLR1B TMEM128 SLC4A1AP GOLM2 ARLN ANTKMT AKIRIN2 TYMS RPS14 APP ATPAF1 KIF22 IMPA1 TDRD12 FAM227B SLC17A5 WARS1 HMG20B EXD3 ICMT CHAF1A ERGIC2 MRPL58 PGK1 EIF4G3 NSL1 CNBP RPL10A ZNF410 HNRNPL C16orf46 MTG1 TP53INP2 ANKLE2 MRPL48 BASP1 RPS4X TP53 OTUD7B ZER1 TMEM69 TMEM41A MCRIP1 NUP210 SF3B6 ZNF574 VWA8 SHARPIN TRUB2 MSL2 MCM7 TTC23L MRPL3 C12orf76 DPH7 TMEM91 CHAF1B INSR DUS1L YARS1 MUC3A OSGEPL1 ARHGAP1 SPAG8 KCNMA1 DCP1A DPAGT1 ZNF622 DTX2 HOXB3 WDR11 MTRF1 CCNC AZIN1 TMEM245 NPLOC4 SEC22B ATP5PF SLC35A3 MDGA1 GALK2 PPHLN1 EMC8 KIF27 TMEM129 DYNC1H1 BRF1 STX18 PDCD10 DMAP1 NKIRAS2 TBC1D19 B4GALT7 GPI FGFR1OP2 SMAD5 CCNE2 TOP3A TATDN3 GUCD1 MKRN2 RPS10 NR1H2 POLR1E E2F1 TRIM56 RRP15 CFAP298 ZNF581 ZNF790 RGS5 MPLKIP PRDM6 ADPRHL1 SLU7 APEX1 PIGL FBXW2 ANKRD40 DCAF10 EDC4 RPS16 RPL3 TECPR1 PFKM RPS3A SEC13 YBEY CSTPP1 RPL24 SNRPD3 HDIP1 POC5 AGK NSFL1C RSBN1 SETD6 GRPEL2 MFSD12 RPL7L1 UBE3B PPM1H RPL7 EXD2 PANK2 ADGRA2 UQCC6 BAZ1B ARB2A MYBL2 NUP54 EMG1 EIF3D CPSF1 THAP10 CCT8 SLC25A21 CCT4 DRG2 FOSL2 TUFM INO80B GIN1 TOR1AIP1 CPPED1 PLPP6 SELENOH PUS10 DSTYK ERH JMJD4 METTL9 VCPIP1 DRAP1 LMAN2 SENP1 ALKBH3 MKLN1 SMYD2 ZNF791 DDX11 RPL29 STX6 GRB2 RPL26 ADGRL2 PHB2 SLC35H1 EIF1AD MTERF4 AP3D1 TBC1D13 RPL5 SLX9 TCEA1 NELFB CENPP PPIP5K2 NDUFA11 VASP TDP1 HUS1 CRCP UNG TSEN54 RGS9BP HIGD2A BLOC1S6 RESF1 SOX4 PCNA FBXL14 ZNF623 HEMK1 WDR31 TMEM60 RTTN RAB11FIP3 NUDCD3 TIGD6 RFC2 KHDRBS1 ZFR NUDT5 ZNF569 LTV1 ZNF850 VPS51 CHN2 CSTF2T DHX33 GABPA POLD3 TIGD1 ALG10B MTMR9 XRCC3 FRA10AC1 HIRA TGS1 NSA2 C8orf33 NBPF8 DNAJC2 SERTAD1 APOE USP30 PCID2 SEC11A USPL1

Column: 41467_2017_1173_MOESM10_ESM.xlsx-ZZZ3_occupied_genes-Unnamed_5
Caption: 10 upregulated genes enriched in two pathways (Supplementary Fig. 5e, f and Supplementary Data **7**)  Supplementary Data 7
Genes (169): KRR1 CHAF1B RPL24 FZD1 RPL17 AZIN1 RUVBL1 MRPL13 SEC13 RPL5 CUL4A MRPS31 LRFN1 RPL37 FOXM1 SNRPB MPHOSPH10 GLO1 COPS7B AURKAIP1 EID2 RPL35 POLD3 ABRAXAS1 RPL38 NOL12 RHNO1 SMG8 POU3F2 EZH2 YEATS2 ZNF574 TRMU TEDC1 PCNA TUBGCP3 PHB2 RPL12 C18orf21 CDCA4 RPL15 RPS4X TSLIG3B ITGB3BP ALG10B SF3B3 TIMM9 TDP1 RPL26 SNRPD3 USP1 RPL18 RFC4 KNSTRN BORCS8 RPS7 SDHAF3 MCM6 RPL32 RFC1 HSF2 EXOSC2 MCAT WDR62 IMPA1 BAG5 RPS8 ZNF850 CCT4 POLR1E MRPL39 KAT2A RPS15 AHSA1 RFC2 RNPS1 RPS3A MTBP ALG10 MCM4 WRNIP1 UNG RPL8 TOR1AIP1 RPS10 DDX11 U2AF2 RPL41 EXO1 MCM3 CENPP CSNK1E APEX1 H2AZ1 MED22 RPL3 RTTN RPS2 HMGN4 PRIM2 RNF220 NDUFS3 RPL27 SMAD5 RPL13 FANCA RBL1 CYREN RRP15 KIF22 CCT7 NUP107 RPS15A HMGA2 TYMS FBXO5 EXOSC3 BANF1 CHAF1A MAD2L2 EIF3D NUF2 CAPNS1 RPS14 FRA10AC1 RACK1 XRCC3 NSD2 NIF3L1 CLSPN RPL35A LAS1L RPL7A PXK CFAP298 RPL6 PPIL1 RPL10A RPL37A RPL11 PCLAF CCNE2 RPL7 DRAP1 FEN1 ERI1 NKIRAS2 RNF6 SRRT PPIP5K2 TCP1 RPL7L1 RPL9 OSGEPL1 FBL WRAP53 MYBL2 LRRC8A C6orf89 RPL31 RPS6 SREK1IP1 RPL29 S100PBP MCM7 MCM2 RPL36 RPS3 TMEM245
